Paper: PMC4920057
Gene lists read by software from the paper's tables and supplementary files (Rummagene). Names were converted to human gene symbols, whatever the organism studied; row order is not kept.

Column: v1.xml-Table_3-Type_of_alteration_main_clinical_use
Genes (13): CDKN2A, COL2A1, CTNNB1, KDR, MED12, MYC, MYOCD, MYOD1, NF1, PIK3CA, RB1, STAG2, TP53
